Gene lists read by software from the paper's tables and supplementary files (Rummagene). Names were converted to human gene symbols, whatever the organism studied; row order is not kept.

Genes (5): RPS18, RPS17, RPS16, RPS19, RPS15
Column: cjc-39-09-1006.nxml--No_2
Caption: 采用“中药色谱指纹图谱相似度评价系统(2012.1版本)”软件,将对照图谱作为参照图谱,计算19批发酵虫草菌粉及产品指纹图谱的相似度。各共有峰相对保留时间RSD均小于1.0%, 19批样品的相似度均大于0.9,相似度结果见**表2**  19批发酵虫草菌粉样品及产品的相似度S15S16S17S18S19

Paper: PMC9404205
